Source: Rummagene, which extracts columns of genes from supplementary tables. Genes are given as human symbols even where the study used another organism, and not in the table's order.

Genes (5): HPS3, LIPA, NBN, TCIRG1, TNFRSF13B
Column: fimmu-13-922752.nxml--GENE
Caption: achieved in 82.8% of cases, and change in the diagnosis in 11 patients (17.2%). **Table 3**  Shift in the diagnostic categorization of patients after genetic testing, based on the identification of affected geneMVKMEFVRAG1NHEJ1IL2RGMPOCD40LMASP2TBX1SH2D1ACTLA-4

Paper: PMC9535737
